Paper: PMC12500359
Gene lists read by software from the paper's tables and supplementary files (Rummagene). Names were converted to human gene symbols, whatever the organism studied; row order is not kept.

Column: MRC-63-912-s001.pdf-7-Unnamed_0; MRC-63-912-s001.pdf-26-Unnamed_0; MRC-63-912-s001.pdf-28-Unnamed_0
Genes (8): C9 C5 C7 C2 C6 C3 C4A C12orf57

Column: MRC-63-912-s001.pdf-32-Unnamed_0
Genes (12): TBL1XR1 BBS9 SUPT20H C7 C4A C12orf57 C6 C3 NUCLEOLIN C5 PLAC8 C2

Column: MRC-63-912-s001.pdf-34-Unnamed_0
Genes (10): C6 C3 PLAC8 C4A C2 C7 C5 C12orf57 SUPT20H C9

Column: MRC-63-912-s001.pdf-36-Unnamed_0
Genes (11): C12orf57 PLAC8 BBS9 SUPT20H C7 C6 C5 C9 C4A C2 C3
